Paper: PMC12675543
Gene lists read by software from the paper's tables and supplementary files (Rummagene). Names were converted to human gene symbols, whatever the organism studied; row order is not kept.

Column: 41467_2025_65868_MOESM3_ESM.xlsx-Sheet1-Induced_proximity_cDNA_screen_shown_in_Figure_1B; 41467_2025_65868_MOESM5_ESM.xlsx-Sheet1-Sequences_of_constructs_used_in_this_study
Genes (93): FUNDC1, BRCA1, TRIM25, ITCH, NEDD4, EPG5, RNF5, HLTF, RAB7A, TBK1, UBQLN4, PHB2, TRIM13, WDFY3, HSPA8, PIAS1, NCOA4, LGALS8, TRIM32, TRAF5, TRAF6, BIRC3, STX17, MAP1LC3A, WIPI2, ULK1, TAX1BP1, RNF31, ATG16L1, MAP1LC3B, ATG7, RAB2A, TRAF1, RNF185, TRIM23, TRAF2, TRIM16, LGALS9, LGALS1, GABARAPL1, USE1, MAP1LC3C, LRSAM1, ATG14, RBCK1, UFL1, AMBRA1, OPTN, TRIM17, RB1CC1, RETREG1, RUBCNL, BIRC2, RNF166, TRAF4, GABARAPL2, ATG9A, RNF41, ARIH1, RNF216, ATG3, UBR5, DCUN1D1, PIK3C3, NPC1, STBD1, TSG101, SHPRH, RILP, ATG13, VPS33A, RNF213, LGALS3, PRKN, FBXO7, GABARAP, BECN1, CALCOCO2, PEX5, NBR1, KLHL3, PINK1, ATG2A, ATG10, HDAC6, ATG5, SQSTM1, ATG12, NHLRC1, TRIM5, PIAS4, RNF135, TRIM21
